Gene lists read by software from the paper's tables and supplementary files (Rummagene). Names were converted to human gene symbols, whatever the organism studied; row order is not kept.

Genes (5): NEFL CHI3L1 CCL2 MBP GFAP
Column: jcnsd-6-2014-051.nxml--ABBREVIATION
Caption: to investigate the profile of glia-related inflammatory CSF biomarkers (YKL-40, GFAP, MCP-1, sCD14; see **Table 1**)  Key references for the neuron- and glia-related CSF markersNF-LTau, p-TauMBPGFAPYKL-40MCP-1sCD14

Paper: PMC4039292
